Paper: PMC10339351
Gene lists read by software from the paper's tables and supplementary files (Rummagene). Names were converted to human gene symbols, whatever the organism studied; row order is not kept.

Column: fcell-11-1158539.pdf-13-CAR-T_cell_target
Genes (8): CSPG4, MUC1, AXL, ICAM1, ANTXR1, ROR1, TACSTD2, MSLN
